Source: Rummagene, which extracts columns of genes from supplementary tables. Genes are given as human symbols even where the study used another organism, and not in the table's order.

Genes (1155): PUM3, FABP4, ANPEP, ABCD3, MRPL28, FAM3C, MAOB, CLIC1, ANXA5, SIGMAR1, PGAM2, ABHD14B, FGB, RRP1B, CNTRL, BIN2, QSOX2, KDELR3, APOA4, IVL, SSR4, PTGDS, UGT1A8, ETFA, IL37, ATP6V1G1, G3BP1, KARS1, ACTBL2, ARG1, ITIH4, LASP1, NR0B1, CAVIN2, RPS5, LMAN2, MANF, LAMP1, CCT7, ACTR2, RAN, PSMB3, CAPZA1, FGA, TOMM20, NFKBID, VAPB, SLC25A12, LDHA, DUSP3, ANXA1, RASD2, ANG, SOAT1, VMP1, RPL8, CALML5, ENO1, NUDC, RPL5, NME3, RPS4X, GART, YWHAZ, RABGEF1, CTNNA1, AAK1, ATP7A, APCS, RSL1D1, STX5, MYBBP1A, TFRC, SERPINA12, SLC26A2, KIF14, CCT3, CERS2, SCARB2, PITPNB, SRPRA, DHX9, ECPAS, NOP56, PRR12, CFD, PCNA, EMC7, RAB7A, SIPA1, AGTRAP, CAV1, TGM1, EMD, RPL4, APOC3, ST3GAL1, BTBD9, RCC1, EIF3A, LCP2, GKN1, FKBP1A, KDELR2, BAG4, SSBP1, TOMM70, KDELR1, LGALS3, SFXN1, KRTDAP, NCAPD2, AZGP1, CUTA, AHCY, PSMC4, CAPN1, PDLIM1, STOML2, HP, FLNB, PLOD2, HK1, HS2ST1, ACO2, KIAA2013, HSPH1, C1QC, RAB6B, HNRNPM, HNF1A, SURF4, CALM1, ATP5F1C, SLC7A5, RTRAF, UBE2L3, PCSK9, ABHD12, RAB27B, A2M, ATP2B4, PPIA, FLG2, RSU1, COX4I1, BRIX1, CKM, BPNT2, GAA, HAL, EEF1G, PRSS2, MATR3, EMC1, TMT1A, TEKT3, MGAM, SH3BGRL, RAP2B, AKR1B10, IMMT, S100A8, CCT5, ACTN4, MYL12A, SERPINB5, WARS1, MYO1B, DBNL, MCU, HSPA4, ABCC9, SNRNP200, RPS15A, RBP4, DSG1, PPIF, ERLIN1, LGALS7, UFL1, SOD3, ZMYND8, REG4, SERPINB3, TMTC3, SCGB3A2, KANK3, S100A4, RACK1, SLC10A3, PDCD6, PLCE1, FLG, MIF, ATP13A1, CLPTM1L, RHOU, ALDH7A1, APOC4, TPI1, NAT9, IGFBP5, C4B_2, SERPINA1, BCAR3, APOF, CLU, SLC16A1, KPRP, GPT, CFL1, NPEPPS, LPO, BPTF, PAFAH1B2, CTSS, NRXN2, GPC4, YWHAG, ALPP, PSMC5, ATP5MF, FBLN1, GSDMA, CST3, RPL19, FABP3, ARPC5, MRPS18B, MYDGF, CDH1, PSMB6, RPL12, BPGM, PLS3, TSHR, PRDX2, RPS8, S100A9, ATP6V1B1, SOD2, CHCHD3, PGBD1, HDGFL3, NONO, MTOR, B3GALT6, PSMB2, PTPRH, DSTN, MBOAT7, RAB18, VNN1, RPL15, AGK, RALA, PTPRM, PCCA, MGP, ARF6, ILF2, PLOD3, PSAT1, HFE, CYP4F11, LANCL1, CCDC88A, TUBA1B, DNAJA1, FIS1, TOE1, GDI2, PCBP1, CCDC22, LZTS2, EIF6, RPL13A, RPL21, EIF3I, HNRNPK, IREB2, LYZ, GNAS, PDCD5, PRDX1, SH2D3C, TLN1, CAMP, VAPA, RPS18, FAAP24, CSTA, CEP131, CCT6A, STK3, CD70, PDE8A, DHCR7, ACTR1A, LGALS1, CS, ATP5PB, CPA4, NCCRP1, SLC2A1, GPHRA, IMPA2, APOD, SPANXB1, CFI, MAD2L1BP, ALPL, SEC61A1, TMEM179B, RPN2, BCL9L, TLCD1, PPIB, BID, RRS1, ITPR1, DLST, ATP5PD, SNCA, TMX2, RNASE4, GLS, RAB8B, ARF1, RPL27A, NSDHL, GALNT2, PREB, AP1G2, MPDZ, PTPN5, YWHAH, PSMB9, NDUFAB1, RDH10, XRCC6, SPTBN1, PGLYRP2, ITIH2, FBL, NALCN, GSTP1, KCND1, LMNB1, SBSN, SLC28A3, NNT, APLP2, RFT1, RMDN3, SGPL1, CTSV, GNA13, STUB1, CALML3, COPS7B, CALR, FTL, HBD, SLC44A1, SPIN1, RPL18, KLC1, ALAD, TRIM25, IL36G, IKBIP, TOMM34, COPG1, CENPC, SPANXD, PON2, ANKS1B, KRT77, SDHA, TMSB4Y, H4C2, RPS3A, PDXK, EXOC3L2, SLC25A18, RPS26, PSMD7, APOC2, IGLL5, TRMT112, ERP29, AKR1C1, LEP, NPM1, UGT1A1, CACNA1I, FAM185A, SLC25A5, CHKB, MYL6, MET, CIITA, SERPINF1, DDX1, TMED2, PF4V1, PEX26, LBR, BLVRB, EIF4A3, OR4K17, SERPINB8, RHOC, CYB5R3, MGST3, LRPPRC, CNOT1, RHOG, BLM, TMEM43, SEMG2, ABCA10, SPTLC1, MASP2, NCEH1, HSD17B4, TACO1, DSC3, KATNB1, EHD2, RAC2, GPD2, TXN, PKP1, RAI14, ZNF670, PAX6, GPI, MYOF, INHBE, CTSB, TMCO1, GLIPR2, TMEM214, TREX2, VCL, PRDX5, NPY1R, RPS3, MOGS, COPA, NT5E, CST6, TM9SF3, PDCD6IP, MAN1B1, SOD1, ZNF671, PEPD, ALCAM, APOB, NUP210L, RPL34, CYFIP2, SNX3, APOL1, ATP8A1, CAPNS1, SLC4A7, HSPA8, PSMB8, SCCPDH, ST3GAL5, FLNA, SET, EPHA2, SKP1, CREG1, ACSL1, MGA, SH3BGRL2, ACTR3B, GANAB, PLCL2, PSMA6, SACM1L, PLPP7, GSTO1, NCAPD3, CTSA, FSIP2, PARK7, HNRNPA1L2, FUT5, ATP5F1A, CPSF1, RPLP0, FEN1, HADHB, H3C1, RAB34, DSC1, ASPN, MDH2, SERPINA7, CAT, DHX15, ASAH1, TGM3, NBEAL1, RPL22, PRDX6, APOO, TEX261, DHCR24, PLIN2, APRT, EEF2, TPM1, ABCD1, H2AC18, RPS24, DNAH12, CTNND1, GGH, DHRS7B, ME2, SORD, IQGAP1, CAPG, DDX21, HNRNPF, DNM1L, KRT4, PIGK, ERGIC2, MYO6, KLHL21, NANS, ANKRD7, IDE, TMEM33, UGT1A10, KPLCE, RPL23A, CYCS, DSP, BUB1, TAGLN, ARPC4, SPTAN1, COL15A1, ANGPTL8, AHNAK, RAB10, ESYT1, SYNE1, NQO1, APOM, RALB, ENDOD1, THBS1, DDX54, ADCY1, ALOX12B, ERP44, PSMA4, SQOR, LSM3, RPLP1, EIF2AK2, ITGB1, HPX, ADH7, CRP, MAK16, CNP, HIKESHI, G6PD, ILK, NUTF2, ANGPTL7, BCLAF1, HM13, SLC9A7, SERPINB12, LPGAT1, PROCR, HSPE1, ATL2, CCL18, NCLN, VASP, CES1, LECT2, SRP14, UBE2N, UBC, SMTN, CYC1, CYP4F22, HADHA, TBCA, LTF, SLC39A7, CKAP4, APMAP, ARF4, C3, GCN1, CCT2, RAP1B, SND1, COTL1, NPTN, PFN1, PSMC3, TMEM233, RAB4A, ZG16, HSP90B1, INTS7, CTSH, HNRNPC, CA2, LDHAL6B, SORT1, CYP51A1, PSMA1, BBS10, UAP1, SH3BGRL3, DNAJB12, PSMA5, SIRPB2, SMU1, DERL1, DAGLB, CASP14, LAP3, HSPA9, TAGLN2, S100P, RPS7, CTPS1, NKAIN4, DDRGK1, VDAC1, SF1, IFRD1, PNP, GP9, SSR1, ITIH3, MVP, HIGD1A, CDC42, FRMPD1, RNH1, SCARB1, AFAP1, IRS2, ITGA5, IL1RN, THBS4, IDH2, CHAF1A, NUCLEOLIN, ATP5F1B, NASP, ARL6IP5, TBL2, RPL26, SLC7A11, HNRNPR, MUC16, APOE, LMAN1, FABP5, VTN, ENAH, SAR1A, DICER1, TRIP12, ERAL1, VKORC1L1, HBA2, NPLOC4, VCP, YARS1, HSPB1, RPL6, COL6A3, SDF4, RPS12, CFHR2, CP, XAGE1B, CTTN, RAB21, ITIH1, ALDOC, PHB1, CANT1, MACROH2A1, OR8S1, DCD, SLC25A13, C1QB, RARRES2, TRPC3, ABHD17C, S100A11, MTHFD2L, GLUL, SCFD1, MPI, AMY1C, MTPN, LPCAT1, CFAP263, RPL7, ATL3, PSMC1, CLCN4, CCNT2, OLA1, DTYMK, VAT1, LRP1, CLEC3B, COL18A1, ITGB3, FGG, ITGAV, ITM2B, NAA35, C9, TRAPPC8, P4HB, PGK1, CLIC4, SF3B1, IARS1, OAS1, SLC25A11, UBQLN2, JUP, POP1, S100A14, PSMD2, PSEN1, HSP90AA1, AFF2, ENO2, PEBP1, RRP1, KLK5, TIMP1, RAB1A, LUC7L2, DDOST, HKDC1, ATIC, SLC3A2, ABCA6, VDAC3, EGFR, HBB, UNC79, VSNL1, RPS2, PTP4A1, NDUFB7, PSMD1, ALDH1A2, DDT, SERPINB4, PDIA3, MTDH, ADAM15, B2M, DYNLL1, KRT8, PSMA3, ANXA2, RAB14, STUM, PDS5A, HNRNPU, MLEC, PPBP, SERPIND1, PKM, GOLGA6L2, ATAD1, COX5A, ZNF653, IDH1, ME1, RPLP2, ARHGDIA, NDUFAF4, CES2, CALCA, LGALSL, DNAJA2, PPP2R5E, RNF213, ALDOA, ABCG2, MGST1, RPS13, CKMT1A, RABEP1, UQCRFS1, IHH, NAMPT, MCM7, TCIRG1, ICA1, PAICS, RAB3B, LMNA, PSMD6, RTN4, RPL32, RPL14, ZNF347, APOC1, FLOT2, CD44, EIF3J, PIGU, DYNC1H1, XRCC5, RRP12, POR, AK1, AMBP, HSPD1, C8G, TOLLIP, ZNF705A, TMEM109, ROBO4, SAMM50, FDFT1, CELF5, EEF1A1, UBA1, RAB6A, ASPH, SFTPB, VDAC2, APOA2, BCAP31, SLC1A5, RETSAT, RPN1, RPS6, RBM28, SRPRB, H3C13, CDSN, PSMA7, PEX3, MSH2, MYO1C, ITGA3, TPT1, AKT2, ALDH9A1, RPSA, STX7, NACA, PSD4, CSRP1, ACTG1, SERPINA3, TAPBP, A2ML1, ZMPSTE24, GPX1, SMCO1, ACSL5, FLOT1, UNC119, ICMT, ECM1, MMRN1, ETF1, PRPF6, PC, ALG1, CTSD, GPC1, U2SURP, FXR1, RPL18A, SSB, RHOA, DLGAP2, RPS23, HERC1, GNAQ, SLF1, YIPF3, RAP1GAP, PIP, PSMC2, YBX1, FASN, SLC12A4, SLC25A6, DMBT1, RAD23A, ALYREF, TMPO, CSTB, RBMX, TRMT13, TMEM87B, TMC7, TYMP, GAPDH, GPX3, PSMB5, PRKDC, OXER1, PSMB4, TTC5, CYB5B, MT-CO2, SAA2, CAP1, TNFSF8, ALDH1A1, CCDC18, ALDH3A2, TTR, GORASP2, PSMA2, RPL7A, PEA15, ALDH3A1, C5, SSR3, FABP1, XRCC1, AP1G1, WDR81, FERMT3, GNAI3, ALB, TUBB, ACP3, LGALS3BP, PGD, MMRN2, GAPDHS, MAT2A, CANX, STT3B, GSTT1, PUF60, ACSL3, TSHZ1, ARF5, CCT4, HSPA5, RPL10A, B3GALT4, HNRNPDL, MAOA, ANKRD31, KCNMA1, SUSD2, GGCT, CERS6, UCHL1, SLC25A3, S100A7, ATP1A1, POF1B, STOM, SLC26A7, UBE2NL, GBA1, TRAP1, IGF2BP1, HBG2, ITPR3, QPCTL, DHRS2, RPL31, MRRF, ERLIN2, MYH9, AFG3L2, ABCC3, EPRS1, FASLG, ATP5MG, SNRPD3, OGN, TNPO1, RAB11B, LRRC59, PGLS, RPL3, STX18, H2BC21, CNN2, MEN1, GM2A, SFN, GPNMB, MB, AUP1, BEND7, NAT10, OSTC, HSD17B10, RHOT2, HNRNPL, STT3A, REG3A, GLG1, IGLL1, OR1J2, ABCC2, HSP90AB1, ANXA4, UBR1, CCT8, LARP1B, GRAP2, DCP1A, MAT2B, MYH7B, SYPL1, ADAM7, CLTC, SULT1A2, STEAP3, CEP290, IGF2R, QPCT, TALDO1, IGFBP3, EIF5A, OR52K2, SORBS1, RAB1B, SRRT, APOA1, YWHAQ, CCL5, SPP2, CD59, PRDX3, EFTUD2, M6PR, CRIP1, TCERG1, RPS9, CYP20A1, NMT1, ASPRV1, CHD5, RAB8A, ARHGDIB, GSN, FBXL20, HGD, ACP1, RPL9, ABCC1, ATP1B1, ATP2A2, TRIM10, PMVK, H2BC18, RAB5C, PHB2, YWHAE, AKAP13, RNASE7, BLMH, SEC22B, ATP6AP2, EP300, EPHX1, SHMT2, SLC17A1, SERPINH1, EPPK1, RANBP6, FH, HSD17B12, DDX3X, SUN2, TOMM40, SLC27A6, FMO3, ESYT2, TCP1, SAA1, PA2G4, WFS1, DHRS7, CA1, ZFYVE27, AP2B1, RPL13, RAB2A, MAPRE1, HNRNPH1, CPD, PADI6, SULT1A4, BUB3, MAFF, IMPDH1, PSMD12, NME2, EIF4A1, COX11, OPA1, SLC25A10, ATAD3A, DUSP23, COMT, PRSS3, EVI5L, SNRPD1, PSMC6, LCN2, FARSB, UGDH, CA12, TARDBP, CUL2, GGT5, GFPT2, PSMB1, RNF145, SEC23B, HSPG2, PLD3, PIGS, PTBP1
Column: pone.0115862.s008.xls-Table_S1-1-Unnamed_1
Caption: for 12% glycine SDS-PAGE and optimized-DS methods were 44% and 48%, respectively (S4 Fig., **S1 Table**)  Protein identification for one independent biological experiment resulting from LC-MS/MS analysis for different method treated serum samples.(XLS)  Click here for additional data file

Genes (1254): PABPC1, PRMT1, CD14, RPL18, DUSP8, HMGB1, FAHD1, IGFBP5, CSTF3, SLC25A5, HERC6, NCOA1, APOA4, PALLD, CLEC3B, GOLGA5, PSMD1, APOB, MDH2, EEF1A2, CAV1, CPSF6, COL18A1, KHDRBS1, MYO1B, MYBBP1A, SLC52A3, NF1, DDX1, APOF, LLPH, PHB1, HSPB1, UBE2V1, TARBP1, COL5A2, FKBP3, EEF1G, GPRIN2, DUSP3, RPAP3, PDF, RPS23, CSTA, TAF15, TPM4, RPL7, PMS2, CORO1C, RPL8, CORO1B, FOXP1, NCCRP1, CRISP3, PDCD6, PCDHGC5, SMC4, HLCS, GSPT1, RPS13, MAP4K5, TRIM28, CKAP5, SNRPD1, DNAJC9, EEF1B2, JPH1, ERCC2, WARS1, SPTBN1, ECHS1, PACSIN2, PLRG1, ARG1, RABGEF1, ATP5F1A, PBRM1, CRKL, VIM, ANK3, COL12A1, MSH2, ATRX, GFPT1, RFC5, OGDH, SERPINB12, JUP, RPS25, RALA, SERPINF2, SNRPD2, APCS, PSMC5, COL15A1, UPRT, ASNS, VDAC1, DHRS9, DHX9, HNRNPAB, BAIAP2L1, UBE2D2, ZMYM3, TGM3, ABCF1, FLNA, CDSN, NAA15, YWHAQ, AMBP, PSMB7, C8G, SUSD2, NEXN, AHSG, PRDX2, RHOA, RBP4, NELFB, EWSR1, RPS11, ATCAY, SLC26A5, RAB5A, BSG, PSMC1, AK1, ILF2, MYO1C, PPP1R12A, CAMP, IFNW1, GULP1, SAMHD1, RPS9, A2M, NSUN5, CA1, TXN, KATNAL2, USP39, MBD2, FBL, CTSD, CLIC4, MALT1, RDX, KMT2A, OCRL, GSTO1, RETSAT, SF3B6, ZC3H11A, EDN1, AGR2, OCIAD2, CYFIP2, EIF3I, S100A10, AKR1C1, ARHGDIB, MAPRE1, ARF5, HSPH1, OPN1SW, ALYREF, LUC7L3, AKR1B10, RAB1A, VASP, RSU1, CD2AP, DDX21, ELOC, ATAD2, PSMD7, HPR, ADAM15, SSB, RPL29, RHBDL3, MBNL1, ALCAM, SH3BGRL3, RPL6, SRP72, CLASP2, FKBP1A, TARS1, SLK, HSPA8, SCN4A, AHCTF1, COPS6, SCLY, HMGB2, APOE, SNRNP70, MGP, PRPF19, KPNA4, EOLA2, TLN1, PTBP1, HNRNPF, CAMSAP3, ABCC9, RPL23A, IK, CST3, CDHR1, NOP58, YWHAB, DBN1, LETM1, CCT8, ULK1, AGAP2, CTSB, CFI, HNRNPR, CCT4, SURF4, EIF4A1, LMOD3, GTF3C3, IPO7, FDXACB1, EEF1D, DDB1, CCT2, PRDX5, PEBP1, MYEF2, KPLCE, SNX6, OBSCN, EIF2S2, TOMM70, ALDH3A2, PHB2, KYNU, APOA2, BAZ1A, F9, MIF, LHX9, GRIP1, PLA1A, EIF2S1, ZFYVE26, PYCARD, BAZ1B, CTHRC1, OXCT1, CSNK1A1, ITGA3, SUN1, ABCB1, THOC5, AKR1B1, RAX, NUDT1, APOC3, SH2D3C, TF, MIA2, RAD23B, TIMP1, KIF4A, LDHB, TJP1, HBD, PRPF8, KPNA1, DDX18, TAOK2, PTGR1, MVP, RPS7, CCAR1, RPL15, CEP290, ARMC1, PA2G4, DLAT, APOM, SVIL, PARP1, PSPC1, CALU, RPGRIP1L, SRRT, TSPYL5, RBMX, FGA, ADPRM, CTR9, WTAP, HPX, GATAD2B, EEF1A1, HSDL2, SIPA1, DNMT1, APEX1, SKP1, THBS2, AIFM1, DIPK2A, STUB1, KDSR, GTF2I, PPARGC1A, PPIA, ITGAV, CAV2, FUBP3, SF3B4, GSN, PSMB4, CAPZA2, CAPG, NASP, HADHB, CCL5, TIGD3, BUB1, EIF1, RARRES2, LGALS3, CACNA1H, ITPR3, SMARCA5, MAPRE2, ATP5PB, SMYD1, SF3A1, FGB, UQCRC2, PSMD6, APOD, RPRD1A, MAML2, SPTAN1, DNAH2, RNF40, SPATS2L, TMEM33, MYO5A, SLC6A8, OR1L4, ACTN4, MET, CUL3, SOD1, GC, PSMC4, RALGAPB, PSMA6, PRPF6, ADIPOQ, RAB10, NEDD4, IGF1, EIF3E, MYL6, BIRC6, ZNF614, CLEC16A, MSMP, UQCRFS1, H1-5, PPP1R10, CDC42EP4, ANXA1, C1S, COL5A1, SEPTIN7, GLG1, UGDH, UBE4A, HDAC2, SMAD4, CPEB4, GUCY1A2, LRRIQ1, KNG1, MKI67, HMGA1, RBPJ, HSPA4, REG1B, EIF3D, ZC3H14, PTPN13, THOC1, CENPE, ETFA, SMC3, TAGLN2, RPL36, PNPLA8, NSD1, PIK3C2B, NMT1, SBDS, NSA2, GIPC1, TOP1, RPS2, PLPP1, COL1A1, CCDC51, MCM4, ISYNA1, SEC22B, AP2A1, SERPINA3, MSH6, TRIO, PROS1, ING5, ITIH6, STAG1, MANF, GNA12, HERC5, ASPH, F12, DNM1L, RPL17-C18orf32, CFL1, TUT7, PSMC3, ADAR, RNASE1, RPL32, APMAP, HSPA9, AGPS, NUP98, FSIP2, NXF1, CHD8, RAE1, DNAH10, RBM39, G3BP2, KPNA2, PSMA2, HSPD1, KATNB1, RAD50, LRRC59, PYGB, THOC2, CALR, NPLOC4, ABRACL, SCAF4, LONP2, PTGES3, GLT6D1, LDHA, RALY, PICALM, EHD2, SLC25A10, RAC1, CCAR2, P2RX5, S100A8, DNAJA1, ORM1, HNF1A, KAT7, EXOC3L1, HDAC1, CA2, CAP1, XRCC6, SF3B3, PLG, C1QBP, ZCCHC14, NUP155, HNRNPA2B1, IGFBP4, STIP1, RPS4X, NOP2, COLEC11, STAU1, CFAP47, NPEPPS, ALDH1A2, TECTA, WDR1, DLD, HNRNPA3, TUFM, RIMS2, ZNF18, USP7, PSMC2, NACA, ASTN1, SNRPE, UBQLN2, DSP, OAF, ABCE1, TRIM33, CAST, COPS5, GOLIM4, PDLIM1, COL3A1, CFD, TXNRD1, U2AF1L4, CPD, COMP, C2, GCN1, SRP54, RAB11A, MNX1, DNAH12, VRK1, RTF2, RAN, HMGB3, ECHDC1, RPL26L1, GGCT, HYOU1, ACO2, SRPK2, RPL9, ATP6V1A, CAND1, HNRNPA1, CAVIN2, ZNF846, LGALSL, PIWIL3, CFHR2, NUP133, VDR, LUZP1, HBB, SUMO2, RRBP1, NIP7, F2, H1-4, GP9, IQGAP1, STK39, ITGA2B, HMGN2, RAB11B, CCT3, LOXHD1, ECPAS, COPA, CANX, OSBP, WDR64, BLMH, RRP1B, EFCAB5, HAUS3, GANAB, OGDHL, ESYT2, BEND7, RGS9, APOC1, CD70, PAF1, CCDC148, RANBP17, FIP1L1, SERPINA1, AHNAK, ZFR, RRS1, HIP1, ABHD10, ATP1B1, RNASE4, A1BG, DOP1B, CNN3, UBE2N, SFPQ, DCLK1, CHSY3, WDR43, POR, MMP19, LGALS7, RPRD2, DNAJA3, DNM1, PLEC, NSMAF, SLC26A6, FOXK1, YBX1, HDAC6, CCDC18, PSMB3, TRAP1, MYH10, SERPINC1, CLU, TUBA1C, PUF60, ATP5F1B, PIP, THBS4, SPARC, MNAT1, DLGAP2, PGAM4, PSMD3, NME3, HCFC1, IHH, VAT1, TTR, RBM33, SEPHS1, AP2M1, TRIM10, C3, APOA1, PRKCQ, EMC1, MTA2, NUP93, PGK1, DDX6, POLR2I, HNRNPDL, SLC25A6, FSCN1, HP, ZSCAN16, PCCA, IFI16, CALM1, WDR33, MTREX, MATR3, MISP, TPI1, MDH1, CPSF1, MCTS1, CALD1, MTCP1, TRIM56, QKI, CDC73, RUVBL1, EPHX1, SEC61A1, TPR, FGF23, EZR, GSR, CAVIN1, PRPF3, CYCS, DCUN1D1, C4A, ZC3H15, RCC1, SAA2, TRAPPC8, EIF2S3, PCBP2, ATP1A2, TMED10, MRPL12, CETN2, GAB2, GRK2, POLR3F, SH3BGRL, CDH3, SF3A2, PSMD12, NT5C3A, ESYT1, RPS8, SBSN, MCM3, NUDT21, CNIH3, SMARCC2, SDHA, ANK2, PTGFRN, SCAPER, GCLM, C1QC, FLG2, TCP1, SLC10A3, PAK4, RTRAF, HARS1, COPG1, NSD2, EIF5B, FASN, ANXA6, PNPT1, GPATCH8, JCHAIN, C1QA, SOD3, LACTB, KRT77, ANG, PPIH, USH1C, HCAR2, RPS15, XPO1, MTDH, SUPT16H, PRKDC, CDC42, PF4, SF3B1, DBT, C1QB, SUMF2, ATP6V1C1, UBE2L3, EIF3J, INHBE, SELENOP, CHMP3, RPA3, DPP4, UGP2, MST1, POP1, PRDX6, PRPF4, SEPTIN11, BTBD7, FAT2, DKC1, ESF1, MCM5, RPS15A, ADRM1, STRAP, VN1R2, STK36, SCYL2, DYNC1H1, INTS10, PIN4, RAB22A, WWC3, ZMYND8, PDE8A, BUD31, CARS1, PRG4, EIF5A2, SNRPA1, CCT7, RFC4, PPM1G, S100A7, CST6, NEK9, PSMD11, SKIC8, SPG11, TES, ZNF638, WWP2, EIF5, CDKN2AIP, AP1AR, SRC, PGD, ATP2B4, ACTBL2, FGD4, DNAJA2, GAPDHS, PARVA, KRT4, ATP6V1B1, PACS1, LRPPRC, SSR3, INTS3, MBL2, PARP2, RPL3, EEF2, CT55, GPX3, SCN7A, RPSA, TNPO1, HDLBP, SETD1B, RBMS1, G6PD, HPRT1, MOGS, RAP1B, CAMK2D, PDIA4, SNRNP40, NOLC1, PIP4P1, ITIH2, RPL30, SUPT5H, RPL19, RPL24, FTL, PSEN1, NIBAN2, RPS14, ANLN, DHRS7, TFCP2, LDB1, HSP90B1, SNRPD3, HDGF, CHD4, WDR5, DDOST, STT3B, DDX3X, EFTUD2, ITIH1, RPS19, EMG1, UTP3, HNRNPH1, DES, ANXA4, YWHAE, LRP1B, CLIC1, B2M, ETV1, PSMA4, UBQLN4, EHD1, PGLS, SAMD8, PPP1CB, RAVER1, HBA2, NOP10, LYZ, PARK7, HSP90AB1, H1-0, VAPA, ARID1A, CSNK2A2, COL6A1, NAT10, VEZF1, AP3D1, RPL14, DDX5, HRG, PPP4R2, PROC, GTF3C4, PRUNE2, LRRC28, NAMPT, MCM2, METTL3, NAP1L1, TPM2, TPM1, RUVBL2, ARHGAP10, HOXB7, NUMA1, TTC39B, GALNT17, PPBP, MEN1, SIGMAR1, MAN2A2, MORC3, CCL18, BBS10, OVCH1, CHMP5, NEK10, ZNF248, PDE12, GPX1, NOL11, ACAT1, TOP2B, MRPS17, PRPF40A, CDK3, FN1, SLC22A9, CCT6A, TGM1, MAFF, ETF1, RAD21, CEP170, KTN1, TXLNA, TCERG1, ATIC, HNRNPL, MAP4, NKRF, PLEKHH1, ABR, YWHAZ, RPN1, RPLP0, RECQL, CLTC, GSTP1, PTPRN2, TKT, HTATSF1, CNN2, CAT, NCAPD2, S100A11, APOC4, HNRNPK, KRT8, GPR143, PON2, DHX15, VASN, RCOR3, RBM41, AOX1, KHSRP, TMEM222, ATP2A2, BRCA2, ENO2, DDX23, DCD, STOML2, PSMD13, CYP27A1, GALNT3, PPIL3, GPI, SYCE1, MYH9, PGM1, RPS12, RANBP2, CAMSAP2, RPN2, PRSS3, OGT, TOP2A, AZGP1, RPL12, UBC, ANXA2, KANK2, P4HA1, VDAC3, ATF7IP, PRKCSH, LMNB1, PGLYRP2, RACK1, MT-ND1, AFG3L2, MTMR4, PPP2R1A, HNRNPD, TPT1, SERPINH1, LGALS1, GOT2, ITGB1, F10, ADNP, PNP, ADCY1, CTNNA1, DLST, RPL35A, TFRC, PPIB, CLUL1, PFN1, EXOSC1, MTFR2, FARSA, ARHGAP36, RAB7A, PCNA, AP2A2, LRCH3, XAB2, PTBP2, MTHFD1, ALDH18A1, SHPRH, DDX46, C1orf198, IGLL1, LIMS2, CTTN, SYMPK, NME1-NME2, APOC2, CHIT1, MDC1, DSC3, UQCRC1, DSC1, SAA1, TRIP12, MB, SHH, EXOSC7, SPATA13, MT-CO2, WDR70, SNU13, PPP3CA, IGFBP3, ILF3, RPL10A, CAPRIN1, IGLL5, POLR2E, GTPBP4, TMPO, C8orf33, RPL23, USP14, DDX24, FLG, ARGLU1, CALML5, KPNB1, ATP5F1C, GAPDH, MRTFA, MTPN, ENAH, APOL1, GDI2, C5, DNAJC2, ADAMDEC1, AHCY, RAB3GAP1, CYP4F22, RPL4, RANGAP1, TNS1, ABCF2, USP29, ZNF207, LEPR, SRSF5, TEKT5, CFAP44, SMARCAD1, HNRNPM, ACTR2, PSMD2, EIF3L, NUP54, SLC3A2, CSRP1, TMED9, YWHAG, HNRNPU, ATP5PD, GLIPR2, AR, SERPINB3, RNMT, RPS5, RPL35, OLFM2, ACTB, KAT8, CEBPZ, P4HB, CES1, HUWE1, CP, UBA1, CCDC88C, HSPA5, GASK1B, CSTB, RPL5, LMNA, NPM1, ALDH3A1, RPS17, SF3B2, H4C2, AGT, CIRBP, DDX54, MEF2D, CKAP4, TSFM, ZBTB46, ACP1, GNAI3, SURF6, ACIN1, H2BC18, SAMM50, ATP13A1, TUBGCP5, SND1, CUL1, ALDH1A1, DIMT1, TCEA1, RBM25, ITIH4, AKR1C3, TTN, TRIM25, UCHL1, SACK1H, VDAC2, SQOR, SMC1A, OTUD5, SNRNP200, RIF1, TARDBP, TALDO1, PDLIM5, CFB, PHGDH, RAB3B, U2AF2, UBE2M, DEK, TRANK1, PPA1, TSGA10, CASP14, THOC3, MAP1B, TMED2, YME1L1, PKM, S100A4, ALB, HP1BP3, SEPTIN9, HADHA, SRPRA, VTN, API5, WDR7, XRCC5, BIN1, EIF1AX, PEX12, ENO1, PCSK9, EIF4G2, H2AX, CDH1, RPL7A, ZNF709, DYNC1LI2, PREX2, CDC5L, LECT2, MRRF, F5, SOD2, N4BP2, SUMO1, PNKP, PKP1, ATP2C1, HSD17B10, S100A9, ACSM2A, LASP1, PSIP1, MGST1, SF1, RTCB, ANPEP, CCDC175, KPRP, C6, DSG1, TUBB, PPP4R4, GPRASP3, VSX1, IGF2BP3, ARHGEF2, ROCK2, SPIN1, TGM2, VCP, CSTF2, RIN3, RBBP4, B3GNT7, NUCLEOLIN, RPS24, SLC7A8, PDIA3, KDM1A, B3GNT4, MSN, PRSS2, PLS1
Column: pone.0115862.s008.xls-Table_S1-2-Unnamed_1

Genes (1038): DSG1, ABCA8, EEF1A1, SERBP1, SPTAN1, UFD1, HLCS, H1-4, RIF1, DKC1, MDH2, EGFR, RPL13A, ATRX, CYP2A13, WBP11, ERRFI1, CYP4F22, LYAR, PPP1R8, DIDO1, ALDH1A1, PSMC3, RPL10A, ACTR3, SEPTIN11, TRIM28, PRPF3, MED1, MTA2, DDX24, GGCX, DDX1, ZNF256, AFAP1, UBQLN4, NDUFB10, OGDH, STK25, SRRM2, ATP13A1, VCL, LAP3, ALB, TMEM165, DHX40, HNRNPA2B1, RNASE4, FABP1, RAI14, H1-10, PCCA, DLD, EXOSC8, SRSF11, RPL11, FMR1NB, CAVIN1, VKORC1, CEP131, PARP1, KPNB1, EEF1G, ALDH18A1, CCT7, LGALS7, STXBP5L, TOMM70, CCDC86, SF3B1, SNU13, WAPL, MAFF, KPRP, DCLK1, CHM, DDX42, SCAF4, RUVBL2, SYNCRIP, CFD, SPATA31H1, CER1, CNOT12, CST3, PPP4C, PIP, GIPC1, APOE, CFHR1, PRR14L, RNPS1, RPS12, C9orf78, MTCL2, TXNRD1, LPP, APTX, ETF1, RANGAP1, FASN, NOP2, DNM2, ATP6V1C1, KHDRBS1, NUP93, SNRPD2, ITGA3, SLC12A4, AP2M1, ZCCHC8, DIAPH1, SUGCT, HBA2, EFHD2, STRAP, UBE2I, PDCL, PRSS3, PGK1, UGT2A1, GPX3, PDAP1, PTBP1, AGPS, SLC38A9, DHRS7B, MUC7, ARID1B, MSN, HACD2, MKI67, DNAJC1, VGLL3, EPRS1, DOCK11, NUP205, CDC5L, ECPAS, HSPD1, CBL, YAP1, LDHB, TCIRG1, ANKFY1, STEAP3, ACO2, HNRNPU, SF3A3, PPIB, BBS10, DNHD1, SREK1, KDM1B, SLC6A11, TNIK, AMZ2, PKM, LYG1, BIN1, SND1, GANAB, ZNF546, SART3, RPL36, STOML2, FH, WDR26, AMBP, CDK12, HNRNPL, PHLDB1, GEMIN5, CCT6A, CTSB, EFTUD2, CHERP, HMGB3, ERGIC3, L1TD1, TMT1A, SMARCB1, NOTCH3, IRS1, FBXO30, CALML5, RBM39, ATF7IP, EXOSC2, PPBP, EPS8, TXNL1, CCT2, HNRNPDL, KHDRBS3, SSB, GPR156, MET, DDOST, WASHC4, NPLOC4, C1QC, TNPO1, PPA2, COPS4, HCFC1, SF3B2, THRAP3, SAXO5, DNAH12, IGFBP3, APOC1, CPSF6, PDCD11, STT3A, PPIG, MGST2, NSDHL, STX6, RPS7, RPSA, PIEZO1, PPP1CA, XAB2, ALDH3A2, POLR2A, C1orf105, HP1BP3, COTL1, MBD2, GNAI3, DNAJA1, CEP170, TMEM245, RAB10, SNCG, GAPDH, EEFSEC, RPS20, ESYT2, PTGDS, MTA1, VIL1, SPTBN1, HSPA5, FKBP1A, MYBBP1A, ATP2C1, PLOD2, PTGR1, TMOD3, NBEAL1, PSMA8, GSR, CCNB1, STIP1, RPL34, VDAC2, EIF5A2, TMED10, COL3A1, HTRA3, MB, HARS1, HBB, EIF2S1, SLC25A3, CHIT1, WDR1, MBNL2, PRKCI, PA2G4, GPC1, ELAVL1, PSPC1, ABCA6, ADNP, ISY1-RAB43, CLIC1, MRPL53, CACNA1G, HKDC1, APOC4, UBR5, ELFN1, EPAS1, DSC1, PABPC1, RAD21, VIM, CCT8, JUP, VCP, MRE11, TRIM27, CDC25C, PDS5A, DSP, XRCC6, EPHA2, GLYR1, RPS2, FOXK2, FLNB, ANO10, IGF2BP2, VPS33A, SBSN, CCDC88C, H4C2, PACSIN2, SIPA1L3, TAGLN, G3BP2, APOC2, TRIM10, HNRNPA3, NSUN7, RPS14, OR51B2, THOC2, PRB1, PPARGC1A, RPL4, DDX3X, COL11A2, B3GNT7, ST13, AZGP1, CDSN, NDUFA9, GGCT, EMC1, UQCRB, MGP, GCN1, ZNF532, APCS, SDHAF3, SAP130, CAMP, TOP2A, NUP210, AHCY, KANK2, CD151, DBN1, USP14, PBX3, IQGAP1, PSMA5, APOA2, MMRN2, UQCRC2, TXN, INTS7, PDIA4, C1QB, H2BC18, DAD1, SFSWAP, ZBED11, STK10, TGM2, CSTF3, ARHGAP10, HBD, IGLL1, SURF4, IDH3B, ADH6, APOM, PMPCB, GDI2, ITGA2, RPL17-C18orf32, COL4A4, CNN1, ILK, RANBP2, NME2, MAP2K5, EEF2, KHSRP, TGM4, HNRNPK, CPT1A, NPC1, RPN2, PPP1R10, PPP2R2C, RAB7A, PSMD1, IFI16, MAP4, DDX54, PRDX3, PKP1, RPL12, RUVBL1, IWS1, NTMT1, RREB1, SH3BGRL3, ADAR, XRCC5, LDHAL6B, SMARCC1, TTR, EI24, G6PD, POR, FLG2, FN1, S100A11, ESS2, RAB8B, PDLIM5, TM9SF4, CAMK2G, RPA1, FANCG, SCLY, RRP12, IGF2R, HNRNPC, SLC39A14, CTNNA1, HSPA9, RBM28, CORO1C, RPL7, SLC3A2, C2, AHNAK, BCAS2, SRPK2, KTN1, DSG2, LGI2, TCERG1, CCT4, EIF4A1, ANPEP, API5, TJP2, SMARCA2, ADRM1, SMC3, WDR33, PRPF8, VEZF1, DYNC1H1, TFR2, LYZ, CANX, EXOC7, LUC7L3, PARK7, PTGES3, ARL6IP5, NUP160, TUBB4B, ARL16, CACYBP, RIPK2, AP3D1, ADSS2, COL1A1, RPRD1A, ATP2A2, BCL2L11, AFF4, GPD2, SAR1A, NCOA5, FXR2, PKD1, REC8, SHMT2, PRSS21, NPNT, RPL3, H3-3B, FLNC, SRSF1, CAPN3, RCC1, APCDD1L, GLI3, SPCS3, ELMO1, NAGA, GSPT1, SIGLEC6, EXOSC10, DDX18, PLEC, ACADL, NASP, OR6C2, PRP4K, RNF40, EXOSC9, EIF2AK2, YWHAE, BAIAP2, PRH2, AP2B1, NACA, KPLCE, ADAM15, HP, CEP57, SPATS2L, FIP1L1, PPIL1, LETM1, PREB, DNMT1, PRDX2, CCDC18, PPIA, RPS13, KIF7, CALM1, KCNK10, ZNF605, RAB1A, APOF, RAB35, NOLC1, NOP58, NPM1, AFG3L2, PPARGC1B, SEPTIN5, ACTBL2, FIS1, HSPA8, HDLBP, PNP, CSTF1, HTN1, CA1, GPI, FUS, PLS3, CDK7, APOA1, TM9SF3, ACTN4, MED17, RPS17, CALU, EIF3L, SLC8A3, RPL22, ATP2B4, DDX17, CUL1, RSL1D1, PSMC4, BRD3, TUBA1C, HYOU1, CNP, THOC1, FRAS1, MT-CO2, FBXW10, FAM186A, RFC1, EIF3E, ARPC1B, CLIC4, SEC61A1, CSTA, KMT2C, EIF4G2, PDIA3, TFRC, PES1, ILF3, ITCH, MTDH, PPP2R1A, CYFIP1, SVIL, ACAD9, S100A7, FNDC3A, SORBS1, RTL5, MOGS, SPP2, THBS1, LMNA, NMT2, TLN1, SFPQ, HSPA4, YWHAG, LZIC, L1CAM, DPT, ADH1A, VARS1, PCBP1, RPL5, YIPF5, GNA12, TGM3, SDK1, ACTR2, NUP37, TXNDC5, EEF1A2, PHB2, SQOR, PIN4, RPS6, U2AF2, AKT2, MT-ATP6, HDAC2, ANXA2, IDH2, FKBP2, RPL8, THBS4, ATAD1, STOM, GLI1, CALR, PAQR8, WRAP73, CPSF3, AP2A2, YWHAZ, EMG1, ZMYM2, RAB13, SBDS, DNAJA2, TANC2, ENO1, NBAS, PSMD12, B2M, NDUFB11, PRRC2A, HNRNPA1, RDX, PGAM1, ALDOA, DHX9, NUFIP2, CRTAP, GRAMD1A, ALCAM, PLS1, RPL27, MCM6, SMNDC1, CFL1, NONO, RBM4, LSM5, HK1, RPN1, CCAR1, MYOF, RPRD2, COLGALT1, RUBCN, RBMX, CP, TMPO, PNPT1, MTREX, CTSD, VDAC1, HACD3, PDS5B, S100A4, CLEC3B, BEND7, EIF2S2, ATP5MF, DIAPH2, C3, ESYT1, MATR3, TSLIG3A, SF3A1, SMC1A, SPATA31A1, TOP3A, EHD2, SYPL1, CELF1, CAPZB, RPS3A, LSM12, SMCHD1, RPL9, EIF3K, CD70, PRKDC, WFS1, PPIC, MTHFD1L, EIF5, MAPRE3, PRTG, PSMD11, S100A8, SEPTIN10, DLGAP5, FAM50A, FRYL, ITGA5, CSF2, UGDH, PLA1A, LEO1, LASP1, APLF, SLTM, HNRNPR, OAS2, SLC26A6, CRP, CCDC178, MCM4, RPL27A, SLC2A1, G3BP1, GAPDHS, NUDT21, SRP54, STAG1, EIF6, ERAP1, FARSA, CALD1, RPL23, WNT10B, TENM3, PDIA6, RTRAF, TAGLN2, MYO1B, CPSF4, ARG1, NUP50, TRO, ATP6V0A1, PUF60, NAMPT, ARHGEF2, MLEC, XRN2, FLT3, SIN3A, FOLR1, PSMD8, SERPINB1, LRP1B, USP7, PSMD13, CASK, SERPINB12, ANXA1, POLE3, UBA1, DNM1L, SLC16A1, COPG1, AP2A1, LRRC59, H1-5, MME, CDC42, ALYREF, HADHA, PF4V1, CTNNBL1, ACTA1, FERMT2, TUBB4A, LRPPRC, VRK2, STC2, OLFM4, IPO5, ALPL, PTGFRN, RPLP0, TPX2, USP37, IGLL5, SNW1, DLAT, EVPL, FBL, TECR, TPR, CA2, SF3B3, SRP9, CPD, RSU1, LDHA, ACTC1, DPF2, MSH6, NUP85, SERPINH1, HNRNPD, FGA, APOB, TTF1, SLC25A4, TMOD1, ITGB1, CAP1, SLC9C2, PYGB, XPO1, APOC3, WDR20, LIMA1, SRSF7, EIF3J, PPIH, RBFOX2, DMAP1, APOD, SLC25A5, KRT8, KIF4A, GATAD2B, SF1, NFYB, EIF5B, CLPTM1L, PSMD14, BUB3, SELENOW, HSP90AB1, PSMD6, SMARCA5, P4HA1, SUSD2, LYLDT1, TUBA1B, SLC7A5, HMGB1, LAMB3, HSPH1, CASP14, TOP1, FKBP3, TOP2B, SEPTIN9, H2AX, PRPF19, SCPEP1, AKR1C1, CTTN, RBP4, A2M, RAPGEF6, PCSK9, RRP1B, ALDH3A1, NUP155, TENM2, CAND1, AGR2, DDX5, GPBP1, BCAP31, CMAS, ERP29, PDLIM1, GLG1, RPL6, CLTC, PDCD2, RAD50, PRDX1, MARK1, DNAJB1, U2SURP, NUMA1, OSTF1, RPS4X, MYO18A, TPI1, RAP1B, ARF1, COPB1, RARRES2, SLFNL1, SCN11A, CMBL, DDX23, C2CD2, RPLP2, DHTKD1, GPM6B, REV3L, SERPINA1, BAIAP2L1, PFN1, WDR48, BAZ1B, HSP90B1, LMAN2, ATP5F1B, TMBIM1, PPID, ANXA5, CCT3, TARDBP, HNRNPF, APLP2, ZNF846, EDF1, CDKN2AIP, DCAF17, KRT77, ANLN, DCD, MASP2, TULP4, GART, RDH13, MTARC1, MBOAT7, SNRNP40, KPNA3, CES1, SNRNP70, PRMT1, ST7, TIAL1, OLA1, SMR3B, CYCS, FLG, DEK, KRR1, CLPTM1, ADH5, SNRNP200, ARPC2, NAA25, UPF1, PSMB1, S100A10, ABCF1, CTR9, PDCD6IP, TKT, USF3, LCN1, SAA2-SAA4, COPB2, PRPF6, ABCC1, HLTF, PPP1R18, STRIP2, HCN3, MAPRE1, IRS2, ATP1A1, ATG2B, PLP2, SLC7A11, S100A9, ATP5PD, AKR1B10, ENDOD1, SMC4, MYH9, MVP, CAMTA1, ANG, P4HB, BTF3, SRP72, CLEC12A, ATIC, NUP58, SON, SEPTIN8, CHD4, ULK4, SAFB2, NUCLEOLIN, DDX21, EEF1B2, CNN3, VPS13C, ARPC5L, PFKL, STT3B, ZNF671, SYNE2, DSTN, MPRIP, GSTP1, ENAH, CKAP5, SDCCAG8, ATRNL1, EIF3H, FSIP2, MCTS1, FLNA, ITGAV, ASPH, DNM1, ATP5F1A, NAP1L3, TALDO1, SAMD9, DNAH3, SCP2, MDH1, HMGA1, MYO1C, UBC
Column: pone.0115862.s008.xls-Table_S1-3-Unnamed_1

Paper: PMC4344347 (part 2 of 2)
